Paper: PMC4062052 (part 2 of 2)
Source: Rummagene, which extracts columns of genes from supplementary tables. Genes are given as human symbols even where the study used another organism, and not in the table's order.

Column: gm550-S2.txt--ID
Caption: threshold was chosen based on simulations carried out by de la Fuente et al. [**2**]  Additional file 2Coexpressed gene pairs in the discovery data set: untreated  Click here for file
Genes (694): HPRT1, ATXN3, CXCL12, NUSAP1, PXDC1, H4C2, ITSN1, PSMG1, CELF2, PLAGL1, MITF, GSDME, AKR1B1, MINDY1, ENPP2, ESR1, CCNB1, PDHB, FOXN3, FOXC1, PELI2, H2AX, ORMDL2, COL14A1, EMILIN1, S100A14, PTRH2, CDCA8, ROBO1, RMDN1, OXSM, FLRT2, SNAI2, DNM1, DRG1, SOBP, DNM1L, FHOD3, RAD51C, NDC1, KDM4B, ARL6IP1, FAM171A1, NUP98, PAFAH1B3, DUSP1, TUBG1, CTPS1, FCER1A, JPT1, FOLR2, STON1, EZH2, VRK1, AHNAK2, MYLK, KIFC1, BIN1, ERH, RNASEH2A, EMP1, MPP1, FAT4, CD93, FLNC, FOXO1, NDUFB11, PDK3, ITM2A, ADRB2, NUDT21, JUNB, ADARB1, TFRC, RNF130, COL6A3, ELOVL5, EGR2, PRPF40A, ADGRL2, FXYD5, PER1, TMT1A, HSPB8, ORC6, EPHA2, USP39, NUP43, ADGRL4, GSTM5, MELK, ZCCHC14, ECM2, DLGAP5, MAD2L1, PRKD3, CA12, RBFOX2, PNRC1, CFHR2, SFPQ, ANXA11, PFDN2, FHL1, ATP6V1D, KIF4A, TIMM17A, CAMTA2, ABCD3, PDPN, SMC2, MYRIP, MRPL13, ADAMTS5, NT5E, LUZP1, TRIOBP, TACC1, ADRA2A, RGL1, UNG, EBNA1BP2, AEBP1, TARBP2, C1R, VWF, KIF11, ZMAT3, ARHGAP1, TNFSF12, CCN1, IGFBP6, IFI6, SPATS2L, H2AZ1, ADGRA2, COL18A1, FERMT2, NEFL, ZNF587B, LRRC17, KHDRBS3, FUCA1, NRN1, CFI, PIK3IP1, GNG11, FBLN1, CENPU, COX7A2, RBPJ, TK1, GTPBP4, RPN1, ATP6V0B, ARL3, ITPA, OLFML2B, HSPB2, NISCH, PFDN4, CDKN1C, ITGAE, EGR1, CCNB2, FANCI, SPRY1, RIGI, TOMM6, TRIM2, SLIT3, PPP1R15A, CX3CL1, JAM2, THBS3, STOML2, GLG1, SAC3D1, ARHGAP17, SHOX2, TGFBR2, ANXA5, CTDSP1, MXRA8, OIP5, CALHM2, SRSF4, PTGER4, MCUR1, TSR1, ABCA3, ITIH5, MRPL17, MSH6, ZCCHC24, MOCS1, HTRA1, RHBDL1, OGN, IL33, COA1, TOP2A, EXOSC5, SAV1, DUSP14, LOX, A2M, MEF2A, PRC1, NDUFAB1, COL15A1, DEPP1, CRY2, HOXA5, SPINK4, TASOR, GTF2H5, TMEM14A, MFAP4, SYNE3, GLRX2, COX6C, CFH, CETN2, LHFPL6, WDR12, GPNMB, AXL, EPS8, LIMCH1, WDR3, ABAT, ZNF552, IGF1, SERPING1, ITPKB, HSD17B11, PARPBP, SCARA3, LSP1, PNO1, RAB11FIP2, ZFPM2, RRM1, CCT5, HDHD5, HMBS, RMND5A, TTC28, RFTN1, F12, ABCA8, GAS1, CPVL, DNASE1L3, RRM2, DHRS9, MTCH2, MTHFD2, ZYX, TIMELESS, STMN1, CLU, FSTL1, TBC1D5, C1S, RCBTB2, PIGP, NME1, TIMM8A, COL1A1, GFRA1, SRPX, EML1, HNRNPAB, SLC15A3, COL6A2, DMAC2L, RARRES2, NDC80, KCTD12, ID3, SPON1, TIMM10B, EMC9, TBCE, ACTA2, ABCB1, DPYSL3, BACH2, TIPIN, RGCC, MME, MRPS35, TMEM140, SLC25A17, RAD51AP1, HAX1, TCF4, MSN, GINS2, CACYBP, SERPINA3, SMCO4, BTN3A3, FNBP1, CKS2, NXF1, TNS1, FBXO17, KLF2, PRKCH, CHEK1, RBM5, CLDN5, LRRC32, SASH1, DTYMK, ADA2, HLF, FAM149A, CENPF, ATP1B2, CEP55, CCL4, GULP1, POLR2H, ATP5F1C, EFEMP2, SYNPO, BUB1B, IER2, SPARCL1, YARS2, CRISPLD2, FGF9, CLEC11A, SVIL, DCN, SLC25A24, MOXD1, PDGFRA, TBC1D2B, WWTR1, BGN, MZT2A, FGFR3, STRAP, TIMM17B, PKD2, MYB, PDE2A, NR3C2, STAB1, H3C4, COL16A1, PTGFR, FAM107A, ACP1, CAPRIN2, PACS2, RCAN2, ERG, LHX6, PPP4C, CTSO, MID1, RIPOR1, STAMBP, SPON2, ALDH1A1, CSE1L, PXMP2, CBLC, TFF1, ZFHX4, MMRN1, ISLR, NOL11, APTX, ABCC4, ECT2, CLDN7, CCT2, MCAM, PDGFRL, DNAJC12, S1PR1, SEPTIN11, TTLL12, ACKR1, PLCL2, PRKD1, PEX13, MYO1D, WDHD1, COPZ2, CBX3, SLC43A3, FOXM1, CELSR2, LAMA2, ENOPH1, HOXC6, MZT2B, CD248, ZNF280D, DKC1, NMU, FKBP3, SLC27A2, PLXDC1, HMGB2, DPYSL2, NDUFA7, KIF15, AKT3, MTX2, CENPM, MAP1B, TTK, TXNIP, MRPL57, NAP1L3, EGFL6, PTGDS, ZFP36, LPIN1, COL5A3, DSN1, MRPS17, BUB3, COL3A1, KIF20A, SLC19A2, TRPC1, ANKRD6, GUCY1A1, EPB41L2, CDKN3, POGLUT1, MAGEL2, HMMR, DKK2, DPT, ACAT2, IRS1, MRPL3, PIMREG, CKAP2, KANK2, KCNMB4, GLRX3, LAMB1, NIT2, RGS2, ZBTB20, SNRK, RASL12, PARP1, SOCS5, P2RY13, PAICS, KCNK15, ORC2, MAPT, VAT1, EHD2, SIRPA, FEZ1, PCMT1, ICAM2, TNS2, COL8A2, MRPS7, ASPM, HECA, MAPRE2, PRKAG1, EPCAM, FYN, NDN, SHROOM2, ASCL1, MEIS2, SERPINF1, THSD7A, LDB2, AGR2, NDUFAF4, PSENEN, DCP1A, MECOM, NHP2, PCSK5, CDH11, PLEKHF1, BIRC5, ITGA7, CENPA, PLSCR4, YME1L1, CST6, UTP14A, PLPP3, PROS1, GEM, BMP2, ECI1, CAVIN3, TMEM97, NID1, GLA, RLN2, SPA17, ADGRF5, KLHL3, MYL9, SELP, RABGGTB, ZNF423, CALD1, DZIP1, RMND1, TIMM23, UQCRQ, KPNA2, IFIT1, ZFP36L1, GSE1, SEC23B, CEP68, NPTX2, LSM3, ARHGEF40, S100A10, HTR2B, LMOD1, CTSK, IFFO1, PARVA, LSM4, NR3C1, ZWINT, SPINT2, MAF, CLIP3, CEP43, TWIST1, CCN2, CCND1, TBC1D13, MTIF2, ELN, GRPEL1, FEN1, POLD2, HMGB3, CD99, SRSF1, PBK, UBE2C, SYNE1, PALMD, MEOX1, FBLN2, NCAPH, EFCAB11, MMP2, CD200, FBLN5, MN1, GIPC2, BCCIP, GMFB, GJA4, CSRP2, OLFML1, OLA1, IGF1R, DCHS1, PPP1R16B, IARS1, EPAS1, HLA-DMA, MAP3K3, AIMP2, GDPD5, CYB5R3, LRP1, SFRP4, AURKA, KERA, ATIC, AQP1, TCF7L2, TACC3, MAGED2, GRK5, RARRES1, ROR1, UBFD1, CSF1R, PTPRD, COL5A1, LGMN, FAP, GAS6, EMX2, MYH11, PCNA, DAB2, GMNN, SUB1, SNRPD1, TSPAN7, BHLHE41, QKI, CRYAB, RAB38, ARL4C, NPY1R, COL6A1, PDS5A, COL1A2, PFKFB3, WIPF1, MLXIP, SIAH2, GAS7, ETS2, JCAD, MRPS30, SLC25A15, FAM13A, NCAPG, DDX3X, ID4, HJURP, ZNF106, KLF6, TPRKB, ZEB1, NUP37, MS4A2, CCND2, RPP40, PDZRN3, MRPL42, CAV1, MCM2, DLC1, RBBP8, CPT2, CHIT1, BLVRA, CHORDC1, BNC2, MCM3, MARCHF5, LIMA1, ADD3, NFIB, DAAM2, SPRY2, ANGPTL2, PCOLCE, PRELP, ITGB3BP, RBKS, ELF4, TSFM, GLUL, CAVIN1, FXYD6, IFT25, PLVAP, KIF2C, VSTM4, ANXA1, CAP2, ADCY1, ATAD2, FKBP4, CDC14B, CDH5, APLNR, ABCA6, NR4A1, RACGAP1, ANK2, DCPH1, C1QTNF1, MAGOHB

Column: gm550-S2.txt--Symbol
Caption: threshold was chosen based on simulations carried out by de la Fuente et al. [**2**]  Additional file 2Coexpressed gene pairs in the discovery data set: untreated  Click here for file
Genes (733): TYMS, OVOL2, FKBP3, PDGFRL, GGH, NXF1, RRS1, ISLR, SFPQ, MXRA5, LUZP1, KIF4A, GLRX2, FOXM1, DNASE1L3, VEGFC, FANCI, FLNC, SERPING1, KDM4B, NEFL, CAVIN1, PKD2, PFDN2, CXCL12, CFHR2, DMAC2L, UBE2D3, RAD51, OGN, JAM3, GIPC2, C2CD2, NKAIN1, CPVL, KIF14, AIMP2, MRPS17, SLC39A6, PTGFR, FGFR3, MCM4, ATP6V0B, FKBP14, CD83, RASL12, PRC1, ZFHX4, BUB3, MAPT, TNS2, TRPS1, PEX13, ADA2, IARS1, MRPL57, SEPTIN11, POLE2, PRKAG1, RLN2, MTX2, CLEC11A, SLC43A3, EPAS1, CCT5, VRK1, ARHGAP1, ANXA1, PSMG1, DLGAP5, DAB2, CCN5, S100A4, MFNG, C11orf68, SNCAIP, TNS1, BGN, DUSP1, CHORDC1, SVIL, SLIT2, NRP1, LDB2, SIRPA, USP7, MECOM, PDGFRB, PNO1, CRTC3, ZNF552, CLDN5, S1PR1, RMDN1, ETNK2, SPA17, PDS5A, RRM1, LOX, CRISPLD2, GEM, PTGS2, FAM107A, LRRC17, PBK, ZCCHC24, UBFD1, AXL, ARHGAP17, HMMR, ELOVL5, ZFP36, OLFML1, DSN1, DDX21, PXMP2, MRPL11, SLC16A6, NR3C2, NHP2, AURKA, BMP2, ANXA11, CDC25A, CTDSP1, TBC1D5, TCF4, MYOM1, NHERF1, QKI, ATP5F1C, PRKD3, PER1, COL6A2, ADAM12, IGFBP6, RECK, EFCAB11, ADD3, DSCC1, RAB11FIP2, RIPOR1, S100A10, ARL3, JPT1, CSRP2, HEMK2, LOC728392, FAP, FXYD1, SNRPD1, NME1, MSMO1, CHRDL1, MME, ARHGEF10, MAGEL2, HJURP, CLEC3B, MZT2B, CTSO, HEG1, PRKCH, ICAM2, SMCO4, SNAI2, KIFC1, DNAJC12, ENPP2, VRK2, NRN1, WWTR1, AAGAB, KCTD12, HTRA1, TNNT1, PELI2, HPRT1, TBCE, VIM, ECM2, MEF2C, KIF15, COL5A3, NDUFA7, ATAD2, ACAT2, PCSK5, EFEMP2, PTRH2, STXBP1, SPRY2, RCN3, MCM6, CST7, PPFIBP2, TAGLN, CILP, NTAQ1, A2M, GLUL, MEIS2, H2AZ1, BACH2, FLRT2, MAFB, ADGRA2, CCL4, PCNA, PRKD1, HLF, NDC1, SGK1, SAC3D1, TGFB3, SOCS2, ZBTB16, PDE2A, NCAPG2, MAP4K4, MEOX1, S100A14, COPZ2, CALD1, PTN, C2orf68, NDUFB11, ISG15, ZFP36L2, JAM2, PDIA4, MID1, HNRNPAB, ECI1, SOBP, PRPF40A, PDHB, NPTX2, LRP1, SHOX2, CHST8, OLFML3, SYNDIG1, EGFL6, MCUR1, CAPRIN2, DCTPP1, MMRN2, NCAPG, NFIB, PGR, OIP5, RBFOX2, CH25H, ROBO1, SLC15A3, ANKRD6, SERP1, SYNE1, GOT2, UBE2C, RBKS, IER2, GFPT2, NDUFB3, FOXO1, KAT2B, HSPA13, NT5E, STAT5B, IL33, TYW2, TARBP2, ELOVL2, LAMB1, SYDE1, GID8, MRPL13, MRPL17, SRPK2, ARID5B, KIT, CSE1L, TK1, TFF3, BIRC5, TTC23, MYO1D, JCAD, ANGPTL2, ORC2, PARVA, IGF1, POLR2H, TWIST1, KCNK15, MZT2A, HLA-DMA, COX7A2, CELSR2, GPRASP1, SELP, TIMELESS, IFT25, TCF7L1, ATP1B2, PDGFRA, ZMAT3, HS3ST2, RBBP8, PTPRD, DCN, HSPB8, ASCL1, NOP16, LARP6, IGF1R, MAGOHB, BHLHE41, GLT8D2, ENOPH1, PER3, PIGP, AGPS, MSH6, NIPSNAP1, TPRKB, FEZ1, RPN1, RNF144A, ABCA3, MEF2A, TBC1D13, HSPB2, RNF130, NID1, FXYD5, PURA, STC2, AEBP1, HOXA10, COL3A1, TSPYL2, BTG2, RARRES2, GULP1, CAMTA2, ID4, MAF, YME1L1, C1S, RBBP7, PCMT1, JUNB, TTK, SNRK, COL5A1, MRPS12, SLC7A1, SMARCC1, SSPN, SPARC, POLR1C, PDK3, TOP2A, COL14A1, LSM3, ELL3, FAT4, STOML2, TMEM14A, USP14, KIF11, LSP1, TSR1, NDUFAF4, CA12, PLEKHF1, BUB1B, SPAG5, LAMA2, SERPINF1, TESMIN, COL15A1, UNG, NISCH, GLG1, MMP2, GAS1, APOBEC3B, LMO2, MTIF2, ANXA9, ASB13, EIF2S2, CDC20, ZNF587, ADGRL4, CKAP2, ACTA2, ACTL6A, FHOD3, AKAP12, CD93, TRAPPC3, DPYSL3, LRRC32, CD34, MREG, CENPM, SNTB2, RMND5A, NXN, ZYX, UGGT1, IL6ST, RBPJ, TTC39A, BRIX1, DCPH1, CENPN, GORASP1, CCNB2, MAP3K3, TRIP10, CDCA8, DNM1, ZEB1, MFAP4, CCND2, TFRC, MAD2L1BP, COQ2, OXSM, COL16A1, ADGRF5, MCAM, KIF23, GINS1, EEF1E1, PPP4C, MOCS1, CAV1, CCND1, WIPF1, WDR12, MRPS7, TGFB1I1, NUSAP1, VWF, APTX, MEIS1, RAD51AP1, IFIT1, PPM1F, MOB1A, ADGRL2, POLR2K, SYNE3, MRPL42, EHD2, CCNA2, PSENEN, MCM3, HTR2B, AOC3, CD200, SRPX, RELN, FZD4, FOS, GNG11, ARHGEF40, ARPC5L, CCT6A, LSM4, RGL1, ID3, FBLN2, SLC4A7, NR3C1, LAPTM4B, TXN, CPZ, EPCAM, FHL1, MRPL12, PLVAP, JUN, ALDH1A1, ACP1, MARCHF5, MXRA8, NCOA1, PLA2G12A, TSC22D1, KLHL3, TSPAN13, TMEM43, TASOR, STON1, MITF, THBS3, TRAM2, PACS2, SRSF1, TIPIN, HSD17B11, ITM2A, ZNF224, EIPR1, COL8A2, AKR1B1, PAFAH1B3, PTPRM, KCNMB4, ZFP36L1, TPST1, NAP1L3, GARRE1, CCT3, TMEM140, RARRES1, HMBS, LIMS2, PROS1, CHEK1, PPAT, ORMDL2, SPARCL1, DENND2B, NDN, MYRIP, INPP4B, FAM149A, ATF3, RABGGTB, EMC6, SRPK1, RGS2, MYLK, CSF1R, C5AR2, LHX6, SRP19, GREB1, NR2F2, RBMS1, ESPL1, RASSF2, DHRS3, DKK2, GDPD5, DENR, TMEM177, IQSEC1, ETS2, GMNN, CCNB1, ITIH5, PIMREG, HMGB2, DYNLT3, NUP37, CYB5R3, PTTG1, NUP155, ERG, RMND1, GMFB, STMN1, SOCS5, MRPS35, DIP2C, RACGAP1, ZFPM2, FOSB, TFF1, NPR2, PLSCR4, CD99, GJA4, DCP1A, RET, UMPS, MPP1, DYNLT1, TUBG1, ITSN1, NAT1, FXYD6, P2RY13, STAT5A, LMNB1, PLPP1, ROR1, MYH11, SPINT2, PID1, IL17RB, UBE2V2, MN1, CDC6, GAS7, DHPS, SPON1, CFH, TRPC1, GALNT12, CLDN7, H3C4, PARPBP, RPA3, MOCOS, GTPBP4, SFRP4, AURKB, RHBDL1, YARS2, TMPO, EPB41L2, PHLDA2, CENPU, AQP1, DCHS1, MAPKAPK2, MRC2, TIMM8A, GEMIN6, POLD2, MSX1, GTF2H5, ZEB2, COL21A1, CDC14B, MTCH2, CD74, RUNX1T1, RIOX1, DIABLO, ATP5MJ, RAPGEF2, MELK, PCOLCE, CPM, RAB38, LGMN, CBX3, COL6A3, VSTM4, KANK2, MOXD1, LAGE3, FAM171A1, NDUFAB1, DPYSL2, ASPM, PRORP, PPP1R16B, CCN1, RTL8C, NME5, RAD51C, ZNF331, NIT2, URB2, TPBG, IFFO1, SLC25A24, PTGDS, SNRPD3, CDK1, TACC1, TGFBR2, TFEB, TNFSF12, RFTN1, PLPP3, PECAM1, EMILIN1, C1R, DST, ABCD3, KLF6, ATP6V1D, SLIT3, ECT2, CLIP3, GRPEL1, CEP55, HOXC6, MANF, C3, C7, GSPT1, PRELP, SKAP2, MS4A2, PLAGL1, PALMD, BNC2, MEOX2, NIP7, PCLAF, H2AX, ZNF106, ARL6IP1, TRIP13, SPATS2L, MAD2L1, NR4A1, ZBTB20, PLTP, TCF7L2, RASIP1, H4C2, ATIC, SHCBP1, CCDC92, ACTG2, CD248, PLXDC1, SCARA3, RGCC, SFRP1, FYN, FOLR2, CX3CL1, CBLB, DTYMK, SLC2A1, TSPAN7, DKC1

Column: gm550.nxml--Gene_1
Caption: We validated six gene–gene relationships induced by letrozole treatment (Table **1**)  Replication of letrozole-induced coexpression relationshipsTOP2ARUNX1T1SPARCFLRT2LINC00341PDGFRL
Genes (6): FBLN1, MEF2C, SYNE3, RRM2, FSTL1, MN1

Column: gm550.nxml--Gene_2
Caption: We validated six gene–gene relationships induced by letrozole treatment (Table **1**)  Replication of letrozole-induced coexpression relationshipsTOP2ARUNX1T1SPARCFLRT2LINC00341PDGFRL
Genes (6): RUNX1T1, FLRT2, SPARC, TOP2A, SYNE3, PDGFRL

Column: gm550-S6.txt--ID
Caption: threshold was chosen based on simulations carried out by de la Fuente et al. [2**6**]  Additional file 6Coexpressed gene pairs in the replication data set: untreated  Click here for file
Genes (34): JAM2, KIF2C, WDR3, MAD2L1, AKT3, AURKA, CCNA2, FHL1, ELN, DEPP1, MCM2, TACC3, TFF1, FOXO1, ZCCHC24, CELF2, FOXM1, CTPS1, NDN, OLFML1, DPT, ECM2, PGR, FANCI, NCAPG, FSTL1, KIF4A, SPARC, CLU, DLGAP5, COL16A1, C5AR2, CENPN, CENPA

Column: gm550-S6.txt--Symbol
Caption: threshold was chosen based on simulations carried out by de la Fuente et al. [2**6**]  Additional file 6Coexpressed gene pairs in the replication data set: untreated  Click here for file
Genes (34): CCNB2, MAFB, TOP2A, SLIT2, GINS1, ZMAT3, CCNA2, EZH2, FLRT2, SOCS2, SIAH2, HJURP, RNF144A, CCN5, LDB2, PID1, HECA, CDK1, ID3, DLGAP5, SPARC, C1R, SYNE1, WDR12, FAT4, MYBL1, NCAPG, SLIT3, PRC1, C1S, ESPL1, CDCA8, AKAP12, ZFPM2
